Paper: PMC5390115 (part 17 of 38)
Source: Rummagene, which extracts columns of genes from supplementary tables. Genes are given as human symbols even where the study used another organism, and not in the table's order.

Column: mmc4.xlsx-DE_Lists-Unnamed_51
Genes (291): ABTB2, ACAN, ACAT2, ACOT2, ACSM3, ACTA2, ACTG2, ACTN4, ADAMTS2, ADAMTS9, AK5, AKAP6, ALCAM, ALPK2, AMOTL2, ANKRD1, ANLN, ARHGAP11A, ASF1B, ASPM, ATAD2, ATP5MF-PTCD1, AURKA, AURKB, AXL, BIRC5, BMX, BRCA1, BUB1, BUB1B, C2CD2, C3orf70, CA8, CALD1, CAVIN1, CAVIN2, CCDC3, CCL2, CCN1, CCN2, CCNA2, CCNB1, CCNB2, CD248, CDC20, CDC25C, CDC45, CDC6, CDCA3, CDCA5, CDCA8, CDK1, CDKN2C, CDKN3, CDT1, CENPE, CENPF, CENPN, CENPU, CEP55, CEP72, CFL2, CGNL1, CHAF1A, CIP2A, CIT, CKAP2L, CNN1, CREB3L1, CRIM1, CRISPLD2, CSRP1, CTPS1, CYP1A1, CYP26B1, CYTL1, DAAM2, DDAH1, DDIAS, DEPDC1, DHCR24, DHCR7, DIAPH3, DKK1, DLGAP5, DMD, DTL, E2F1, EDN1, EFEMP1, EFHD1, ENPP2, EXO1, FABP3, FABP4, FAM241A, FAM78A, FAM89A, FANCD2, FANCI, FAT4, FEN1, FGF1, FGF13, FILIP1L, FLNC, FOXM1, FSTL4, GATA2, GBP1, GBP2, GCNT2, GJA4, GJA5, GPR176, GPRC5A, GREM1, GTSE1, H2AX, HACD1, HAPLN3, HBZ, HHIP, HJURP, HMGB2, HSPA2, HSPB6, IGDCC3, IL32, INCENP, INHBA, IQGAP3, ISLR2, ITGA7, ITIH3, JPH2, KCTD12, KIF11, KIF14, KIF18A, KIF18B, KIF20A, KIF20B, KIF22, KIF23, KIF2C, KIF4A, KIFC1, KL, KLHL23, KNL1, KNSTRN, KRT19, KRT7, LAMA1, LDLRAD2, LIPG, LMO7, LMOD1, LPL, LRRC32, LTB, LTBP2, LY6K, MAP2, MCM10, MCM5, MDK, MELK, MGAM, MKI67, MMRN1, MSRB3, MTCL1, MYBL1, MYBL2, MYH11, MYL9, MYLK, MYOCD, MYOF, MYOM1, NAV3, NCAPG, NCAPG2, NCAPH, NDC80, NEXN, NNMT, NR1D1, NR4A3, NRK, NUAK2, NUF2, NUSAP1, OLFML2B, OR51E1, OR51E2, OXTR, P3H2, PBK, PDLIM1, PDLIM5, PHGDH, PIK3C2B, PIMREG, PKMYT1, PLEKHB1, PLGLB1, PLK1, PLK4, PLPPR4, POC1A, POLE, POLQ, PPAN-P2RY11, PPARG, PPP1R12B, PRC1, PREX2, PRND, PRR11, PTPRJ, PTPRN2, PTTG1, PTX3, RACGAP1, RAD51, RASL11A, RBM20, RCAN1, RELN, RGS16, RND1, RRM1, RRM2, SACK1D, SAMD4A, SAPCD2, SCARF2, SELE, SEMA3G, SERPINB2, SERPINE1, SGO1, SHCBP1, SKA3, SLC25A30, SLC2A6, SLC7A5, SLC8A1, SLIT3, SNCAIP, SNX8, SORBS2, SORT1, SOX13, SOX7, SPAG5, SPIN4, SPOCD1, SYTL2, TACC3, TAGLN, TBC1D3H, TCF19, THBS1, THSD7A, TINAGL1, TK1, TNFRSF12A, TOP2A, TOX2, TPM1, TPX2, TRIP13, TROAP, TRPC6, TSPAN2, TTK, TYMS, UBE2C, UBE2S, UHRF1, VAMP5, VGLL3, VWF, WDR62, WFDC1, WWC1, ZWINT

Column: mmc4.xlsx-DE_Lists-H1-EC1-PC_coculture_60_PEG_vs_Matrigel
Genes (376): A4GALT, ABCA6, ABCA8, ABCC1, ABHD17C, ACO1, ACSL1, ACSL4, ADGRE2, ADSS2, AHI1, AIFM2, AKAP11, AKAP12, AKR1B1, AKR1C1, AKR1C2, AKR1C3, ALCAM, ALDH3A2, ALG9, AMPD3, ANKH, AREG, ARHGAP6, ARMCX2, ASS1, ATP2B1, ATP8B4, B3GNT5, B4GALT1, BCL2L11, BDKRB2, BDNF, BHLHE40, BHMT2, BICC1, BMP2, BMP6, BPNT2, C14orf132, C1GALT1, C1R, C1S, C2CD4A, C2CD4B, C3, CA12, CCDC68, CCL2, CCL20, CCN4, CCR7, CD44, CD55, CDC25B, CDCP1, CDK14, CDK18, CDKN1C, CEBPB, CEMIP, CFB, CFH, CHST11, CLMP, CNIH3, COL21A1, COL3A1, COL7A1, COL8A1, COXFA4L3, CPD, CPE, CPXM1, CRABP2, CSF3, CSGALNACT1, CSGALNACT2, CTSL, CX3CL1, CXCL1, CXCL2, CXCL3, CXCL5, CXCL6, CXCL8, CYFIP2, CYP1B1, CYSLTR2, DCN, DDIT4, DDIT4L, DDR1, DES, DIO2, DIPK2A, DNAJB9, DNAJC3, DNER, DPP4, DTX2, DUSP1, EDIL3, EDN1, EDNRB, EGR2, EGR3, ELL2, EMB, ENPP2, ENTPD7, EPB41L3, EREG, ERO1A, ERRFI1, ETV1, FAM110B, FAM20A, FAM20C, FAT2, FBLN1, FBXO2, FBXO32, FGF2, FGF7, FLRT2, FNDC3A, FOXC1, FSTL1, FTH1, G0S2, GABRE, GALNT15, GAS7, GBE1, GCH1, GDF15, GFPT2, GGT1, GJB2, GK, GLCE, GLIPR1, GLIS3, GLRX, GPC4, GPD2, GPM6B, GPNMB, GPR183, GPRC5A, GREM2, H6PD, HCN2, HGF, HPS3, HSD11B1, HSPA12A, HSPA13, ICAM1, IER3, IGFBP1, IGFBP3, IGFBP5, IL11, IL18R1, IL1B, IL1R1, IL24, IL6, INHBA, IRS2, ITGA2, ITGB4, KYNU, LAMA1, LHFPL6, LIF, LMAN1, LPAR1, LRIG1, LRRN3, LSAMP, LUM, LY75, LYNX1, MAB21L2, MAFK, MAML2, MAN1A1, MAP3K20, MAPK10, MCTP1, MEDAG, MEGF10, METRNL, MFAP4, MLPH, MMP13, MMP3, MRC2, MRGPRF, MT1E, MT2A, NAMPT, NBL1, NDP, NDUFC2-KCTD14, NECAB3, NEFM, NFE2L2, NFKBIA, NFKBIZ, NKX3-1, NME1-NME2, NPR3, NR2F1, NR4A2, NRCAM, NRG1, NT5E, NTN1, OLAH, OSGIN2, OSMR, PALMD, PANX2, PAQR5, PC, PCBP3, PCDHGA2, PCNX1, PDGFRA, PDK4, PDLIM5, PDZRN3, PERP, PFKFB4, PGAP1, PGM2L1, PGRMC2, PHOSPHO2-KLHL23, PID1, PLA2G4A, PLA2R1, PLAGL1, PLAT, PLAUR, PLOD2, PLTP, PRG4, PRRX1, PSD3, PTCD1, PTGDS, PTGES, PTGIS, PTGS1, PTGS2, PTPN3, PTPRU, PWWP3B, QPCTL, RAB27B, RAB31, RAB3B, RANBP3L, RAPGEFL1, RARB, RASD1, RASSF8, RCAN1, RGS4, RIMBP3, RND3, SCG2, SDC4, SDCBP, SDK1, SEMA3C, SERF1A, SERINC5, SERPINA3, SERPIND1, SERPINE2, SERPINF1, SESN3, SH3BP1, SHISA2, SIPA1L1, SIRPA, SIX2, SLC11A2, SLC16A2, SLC16A4, SLC16A6, SLC16A7, SLC19A3, SLC1A1, SLC1A2, SLC22A23, SLC37A1, SLC39A14, SLC39A8, SLC43A2, SLC5A3, SLC6A15, SLC6A6, SLC6A9, SLC7A1, SLC7A2, SLC7A8, SMOC1, SMOX, SNCA, SNED1, SNTB1, SOBP, SOD2, SPSB1, SQOR, SRGN, SSC5D, STC1, STXBP5, SUSD5, SVEP1, SYT7, TBX18, TCIM, TF, TFAP2C, TFPI2, TGFB2, THBD, THBS2, THRB, TLR2, TLR4, TMEM119, TMEM156, TMEM158, TMEM164, TMEM171, TMEM183A, TMEM190, TMEM45A, TMEM47, TMEM87B, TNC, TNFAIP6, TNFAIP8, TNFRSF10D, TNFRSF11B, TNFSF11, TREM1, TRIM62, TRPV4, TSKU, TSLP, TVP23B, TWIST1, TWSG1, UCN2, USP13, UTP25, VEGFA, VGLL3, WARS1, WNT16, ZIC1, ZIC2, ZIC4, ZNF385A, ZSWIM5

Column: mmc4.xlsx-DE_Lists-Unnamed_54
Genes (71): ABCC9, ADAMTS14, ADCY3, ADM2, AHNAK, ANO9, ARHGEF35, ATF3, ATP5MF-PTCD1, BIRC3, CAMK2N1, CCDC3, CYGB, CYP1A1, DAAM2, E2F2, EIF3CL, EMILIN2, ENPEP, EPB41L1, FAM222A, FILIP1L, FOSB, FOXS1, GADD45B, GFOD1, GUCY1A1, GUCY1B1, HES4, HEY2, HEYL, IL21R, KCNA5, KCNJ8, KIAA1755, KLHL23, LAYN, LINGO1, MAGED4, MKI67, NBPF10, NBPF14, NOCT, NR1D1, NUAK2, OLFM2, OLFML2A, OR51E1, OSR1, PDE1B, PER1, PLCE1, PLXDC1, RASL12, RGPD6, RGPD8, SERF1B, SLC12A7, SPDYE6, SPOCD1, SPON2, TBC1D3C, THY1, TNFRSF9, TPPP, TRAF1, UACA, UHRF1, VCAN, ZNF467, ZNF469

Column: mmc4.xlsx-DE_Lists-Unnamed_55
Genes (427): A4GALT, ABCA6, ABCA8, ABCC1, ABCC3, ABHD17C, ABI3BP, ACKR3, ACSL1, ACSL4, ADAMTS5, ADAMTSL2, ADCY8, ADD3, ADGRE2, AIRE, AKR1B1, AKR1C1, AKR1C2, AKR1C3, ALDH3A2, AMPD3, ANGPTL2, ANKH, ANKRD33, ANPEP, APCDD1, APOD, APOE, AREG, ARHGAP6, ARHGEF10, ARRDC3, ARSG, ASS1, ATG16L2, ATP1A2, ATP2B1, BAMBI, BCL2L11, BCL6, BDKRB2, BDNF, BEGAIN, BHMT2, BIVM-ERCC5, BMP6, BSG, C14orf132, C1R, C1S, C2CD4A, C3, C7, CA12, CA2, CA9, CACNG8, CALCRL, CAPN5, CCDC68, CCL20, CCR7, CD55, CD68, CDC25B, CDCP1, CDH23, CDKN1C, CDKN2B, CEMIP, CFB, CFD, CHGB, CHI3L1, CHI3L2, CLCA2, CLDN11, CLMP, CMKLR1, CNIH3, COL13A1, COL14A1, COL15A1, COL19A1, COL21A1, COL3A1, COL7A1, COXFA4L3, CPE, CPXM1, CRABP1, CREG1, CSGALNACT1, CST1, CTSS, CYP1B1, CYSLTR2, CYTH4, DCN, DDIT4L, DDR1, DEPTOR, DGKD, DIO2, DIO3, DLK1, DNAH11, DNER, DOCK8, DPP4, DRC10, DRD4, DUSP2, DUSP4, EBF4, EGR2, EGR3, ELOVL7, EMCN, EMID1, EREG, ERMP1, ESM1, ETV1, EXOC3L2, EYA4, FAM110B, FAM13A, FAM20A, FAM20C, FAT2, FBLN2, FBXO2, FCGBP, FER1L6, FGF7, FLRT2, FLVCR2, FNDC5, FOXC1, FTH1, FXYD2, G0S2, GABBR1, GABRE, GAL, GAS7, GCH1, GDF15, GEM, GIMAP5, GLRX, GNG7, GOLGA8B, GPER1, GPHRB, GPNMB, GPR162, GPR75-ASB3, GRM2, HBA2, HCN2, HDAC5, HEY1, HILPDA, HLX, HOPX, HPGD, HPS3, HSD11B1, HSF4, HSPA12B, HSPE1-MOB4, HTRA1, ICAM5, ICOSLG, ID2, IER5L, IFITM10, IGDCC4, IGFBP1, IGFBP5, IGFN1, IL16, IL18R1, IL1R1, IL24, ILDR2, IMPA2, INHBB, IPCEF1, ISLR, ISM1, ITGA2, ITGB4, IVNS1ABP, KBTBD11, KCNE3, KCNJ12, KCNJ2, KCNK3, KCNK5, KCNMA1, KCNN3, KCNQ3, KIAA0408, KLF4, KYNU, LAMB3, LAMC3, LBH, LIF, LPAR1, LRATD1, LRP1, LRP4, LRRN3, LSAMP, LYVE1, MAN1A1, MAPK10, MATCAP1, MCF2L, MEDAG, METRNL, MFAP4, MLPH, MMP1, MMP25, MMP3, MN1, MSI2, MT1F, MT1G, MT1X, MXI1, MXRA5, MYH15, MYO1F, MYO7A, NAMPT, NBL1, NDNF, NDP, NDRG1, NEDD4L, NEFM, NHERF2, NKX3-1, NOS2, NOS3, NPTX1, NR4A2, NRCAM, NRG1, NTN1, NUP210, NXPH4, OLAH, P2RY1, P4HA3, PAQR5, PAX8, PCBP3, PCDH17, PCDH20, PCDHGA2, PCSK1, PDE1C, PDE2A, PDE4C, PDGFRA, PDZRN3, PERP, PFKFB4, PGM2L1, PID1, PIK3R3, PKDCC, PLA2G4A, PLA2R1, PLPP3, PLTP, PLXNA2, PODXL, PPL, PPM1H, PRDM1, PRG4, PRRX2, PSD, PSD3, PTCD1, PTCHD1, PTGDR2, PTGDS, PTGES, PTGFR, PTGS1, PTGS2, PTN, PTP4A3, PTPN3, PTPRN, PTPRU, RAB17, RAB27B, RADIL, RANBP3L, RAPGEFL1, RASD1, RELT, RET, RETREG1, RGL1, RGPD2, RGPD8, RGS5, RHBDF2, RHOU, RIPOR3, RNF112, ROBO1, ROBO2, RPS10-NUDT3, RPS6KA1, RXRA, SALL1, SCARB1, SCG2, SDK1, SECTM1, SEMA3C, SEMA3F, SEMA6A, SERPINE2, SERPINF1, SEZ6L2, SFRP2, SH3BP1, SHISA2, SIRPA, SIRPB1, SLC16A4, SLC16A6, SLC1A2, SLC22A23, SLC25A37, SLC27A3, SLC39A14, SLC39A8, SLC43A2, SLC4A11, SLC5A3, SLC6A15, SLC6A17, SLC6A9, SLC7A14, SLC7A2, SLC7A8, SLCO4A1, SLITRK6, SMOC1, SMOX, SNCA, SNED1, SOD2, SPINT1, SPRED2, SPRY1, SPTBN5, SQOR, SSC5D, ST8SIA4, STC1, STIM2, STING1, STRA6, SULT1C4, SVIL, SYBU, SYT7, TBC1D3C, TBX3, TENM4, TF, TFAP2C, TFF3, TFPI2, TGFB3, THBD, TLR2, TM4SF18, TMC8, TMEM100, TMEM119, TMEM132B, TMEM26, TMTC2, TNFAIP6, TNFRSF11B, TNFRSF19, TNFRSF6B, TNFSF11, TP53I11, TREM1, TRIM39-RPP21, TRPV4, TSC22D1, TSKU, TSLP, TUBA4A, TWIST1, UBD, UBE2J1, UCN2, VEGFA, VNN2, VWA1, WNT16, WNT4, ZIC1, ZIC2, ZIC4, ZNF385A, ZP1

Column: mmc4.xlsx-DE_Lists-Unnamed_56
Genes (391): ABCG2, ACAN, ACAT2, ACSM3, ACTA2, ACTG2, ADAMTS12, ADAMTS2, ADAMTS9, ADAP2, ADGRG6, AEBP1, AK5, AKAP6, ALPK2, ALPL, AMOTL2, ANKRD1, ANLN, ANXA6, APOBEC3B, ARHGAP11A, ARHGAP24, ARSJ, ASF1B, ASPM, ATAD2, ATP5MF-PTCD1, ATP8B1, AURKA, AURKB, AXL, BIRC5, BMX, BRCA1, BST1, BUB1, BUB1B, C12orf75, C2CD2, C3orf70, C5orf46, C6orf132, CALD1, CALM2, CAV2, CAVIN1, CAVIN2, CBS, CCDC3, CCDC80, CCDC81, CCL2, CCN1, CCN2, CCNA2, CCNB1, CCNB2, CD248, CD69, CDC20, CDC45, CDC6, CDCA2, CDCA3, CDCA5, CDCA8, CDH6, CDK1, CDK6, CDKN2C, CDKN3, CDT1, CENPA, CENPE, CENPF, CENPH, CENPI, CENPK, CENPM, CENPN, CENPU, CENPW, CEP55, CFL2, CGNL1, CHAF1A, CHAF1B, CIP2A, CIT, CKAP2L, CKS2, CLSPN, CNN1, CNN2, COL11A1, COL12A1, COL1A1, COL5A3, CREB3L1, CRIM1, CRISPLD2, CRYAB, CSPG4, CSRP1, CSRP2, CTPS1, CYP1A1, CYP26B1, DAAM2, DACT1, DDAH1, DDIAS, DEPDC1, DHCR24, DIAPH3, DKK1, DKK3, DLGAP5, DMD, DSP, DTL, E2F1, E2F8, ECT2, EDN1, EFEMP1, EFHD1, ELN, ELOVL2, ENAH, ENDOD1, ENPEP, ESCO2, ESPL1, EXO1, EXOC6, FABP3, FABP4, FAM111B, FAM13C, FAM241A, FAM78A, FAM89A, FANCA, FANCD2, FANCI, FAP, FEN1, FGF1, FHL2, FILIP1L, FLNA, FLNC, FOXD1, FOXM1, FOXS1, FSTL4, GATA6, GBP1, GBP2, GCNT2, GGTLC2, GIMAP1-GIMAP5, GINS2, GINS4, GJA4, GJA5, GLI2, GP1BB, GPR176, GREM1, GSTT2, GTSE1, HAPLN3, HEYL, HHIP, HIVEP1, HJURP, HMGB2, HMGN2, HMMR, HSPA2, HSPB1, HSPB6, HSPB7, IGDCC3, IL32, IL7R, INCENP, INHBA, IQGAP3, IRAG1, ISLR2, ITGA1, ITGA7, ITGAV, ITIH3, JAG1, JPH2, KCNMB1, KCTD12, KIF11, KIF14, KIF15, KIF18A, KIF18B, KIF20A, KIF20B, KIF22, KIF23, KIF2C, KIF4A, KIFC1, KNL1, KRT19, KRT7, KRT8, LAMA1, LIMS2, LIPG, LMNB1, LMNB2, LMO7, LMOD1, LPL, LRRC32, MAD2L1, MAP2, MAP3K7CL, MCM10, MCM2, MCM4, MCM5, MCM6, MDK, MELK, MGAM, MKI67, MMRN1, MSRB3, MTCL1, MYBL1, MYBL2, MYC, MYH11, MYL9, MYLK, MYOCD, MYOF, MYOM1, NAV3, NCAPG, NCAPG2, NCAPH, NDC80, NEDD8-MDP1, NEIL3, NEXN, NNMT, NOCT, NR1D1, NRK, NTN4, NUAK2, NUF2, NUSAP1, OLFM2, OLFML2B, OR51E1, OXCT1, OXTR, P3H2, PALLD, PBK, PCLAF, PCSK9, PCYT2, PDCD1LG2, PDE5A, PDLIM1, PDLIM5, PHGDH, PIMREG, PKMYT1, PLCG2, PLK1, PLK4, PLPPR4, POLE, POLQ, PPP1R12B, PRC1, PRCP, PREX2, PRND, PRR11, PTPRN2, PTTG1, PTX3, PYCR1, RAC3, RACGAP1, RAD51, RAD51AP1, RAD54B, RAD54L, RBM20, RCAN1, RECQL4, RELN, RFC3, RGPD6, RGS16, RNASEH2A, RND1, RRM1, RRM2, S100A16, SACK1D, SAMD4A, SAPCD2, SCARF2, SCUBE3, SELE, SEMA3G, SEPTIN4, SEPTIN5, SERPINE1, SGO2, SH3RF1, SHCBP1, SKA1, SKA3, SLC45A4, SLC7A5, SLC8A1, SLIT2, SLIT3, SMC4, SNCAIP, SORBS2, SORT1, SOX13, SOX7, SPAG5, SPIN4, SPOCD1, STIL, STK38L, SYTL2, TACC3, TAGLN, TBC1D3H, TCF19, TENT5B, THBS1, THSD7A, THY1, TICRR, TINAGL1, TK1, TMEM97, TNFRSF12A, TOP2A, TPM1, TPM2, TPX2, TRIM55, TRIP13, TROAP, TRPC6, TSPAN2, TSPO, TTK, TUBA1B, TUBB2B, TYMS, UBE2C, UBE2S, UBE2T, UHRF1, VAMP5, VGLL3, VWF, WDR62, WFDC1, WWC1, ZNF367, ZNF469, ZWINT

Column: mmc4.xlsx-DE_Lists-Unnamed_57
Genes (485): A4GALT, ABCA8, ABCC1, ABCC3, ABI3BP, ACSL1, ACSL4, ACTC1, ACTG2, ADAM33, ADAMTSL4, ADCY8, ADGRE2, AGAP4, AKR1B1, AKR1C1, AKR1C2, AKR1C3, ALCAM, ALDH3B1, AMPD3, ANGPTL4, ANKH, ANPEP, APCDD1L, APOD, AREG, ARHGAP6, ARMCX2, ARMCX5-GPRASP2, ARSG, ASS1, ATOH8, ATP5MF-PTCD1, ATP8B4, BDKRB1, BDKRB2, BDNF, BEGAIN, BHMT2, BMP6, BORCS8-MEF2B, BSG, C11orf96, C14orf132, C1QTNF1, C1R, C1S, C2CD4A, C2CD4B, C3, C7, CA12, CA9, CACNA2D3, CCDC68, CCL2, CCL20, CCN1, CCN2, CCR7, CD44, CD55, CD68, CD82, CDCP1, CDH23, CDK18, CDKN1A, CDKN2A, CEBPB, CEBPD, CEMIP, CFB, CFD, CH25H, CHGB, CHI3L1, CHI3L2, CHRDL2, CLCA2, CLDN11, CLMP, CLU, CMKLR1, CNN1, COL13A1, COL14A1, COL15A1, COL16A1, COL19A1, COL21A1, COL22A1, COL3A1, COL4A5, COL7A1, COL8A1, COXFA4L3, CPXM1, CPZ, CRABP1, CSF3, CSGALNACT1, CTSD, CX3CL1, CXCL1, CXCL2, CXCL3, CXCL5, CXCL6, CXCL8, CYFIP2, CYP1B1, CYP26B1, CYSLTR2, DCN, DDIT4, DDIT4L, DDR1, DES, DIO2, DIO3, DLK1, DNAJC25-GNG10, DNER, DPP4, DRC10, DUSP1, DUSP2, EBI3, EDIL3, EGR2, EGR3, ELF3, ELL2, EMID1, EMILIN1, ENPP2, EPS8L2, EREG, ERMP1, ERRFI1, EYA4, F13A1, FAIM2, FAM110B, FAM20A, FAM20C, FAT2, FBLN1, FBLN2, FBXO2, FBXO32, FGF2, FGF7, FHL2, FIBCD1, FIBIN, FLRT2, FLT3LG, FLVCR2, FMNL1, FOXC1, FOXP4, FST, FSTL3, FTH1, FUCA1, G0S2, G6PD, GAA, GABRE, GAL, GALNT5, GALNT9, GAS1, GAS6, GAS7, GCH1, GDF15, GDNF, GEM, GFPT2, GGT1, GJB2, GK, GLDC, GLIS1, GLIS3, GLRX, GNLY, GPR183, GPRC5A, GREM1, HCN2, HLA-A, HLA-B, HPCAL1, HSD11B1, HSPA2, HTRA1, IER3, IER5L, IFITM10, IGDCC4, IGFBP1, IGFBP4, IGFBP5, IGFBP6, IGFN1, IGSF8, IL11, IL17RC, IL18R1, IL1B, IL1R1, IL24, IL6, IMPA2, INHBA, IQSEC2, IRAK2, IRF2BPL, IRS2, ISLR, ITGA10, ITGA8, ITGB4, JADE2, JUND, KCNG1, KCNK3, KCNMA1, KLF4, KRT7, KYNU, LAMA5, LAMC2, LARP6, LIF, LMOD1, LOXL1, LPAR1, LRIG1, LRP4, LRP5, LRRC55, LRRN3, LSAMP, LTBP1, LTBP2, LTBP3, LUM, LY6E, LY75-CD302, LYNX1, MAB21L2, MAFK, MAN1A1, MAOB, MAP3K10, ME1, MEDAG, MEOX1, METRNL, MFAP4, MGP, MGST1, MLPH, MMP13, MMP3, MN1, MRC2, MRGPRF, MSC, MT1E, MT1F, MT1X, MT2A, MVP, MYBPH, MYH11, MYH3, MYL11, MYO7A, MYOCD, MYOM3, NAMPT, NAT14, NBL1, NCOA7, NDNF, NDP, NDRG1, NECAB3, NEFM, NFKBIA, NINJ1, NKX3-1, NOMO3, NPTX1, NR2F1, NR4A2, NRCAM, NRG1, NT5E, NTN1, NTN4, OXTR, P4HA3, PALMD, PAPPA, PAQR5, PAX8, PC, PCBP3, PCDH20, PCSK1, PDGFRA, PDK4, PDLIM4, PDZRN3, PFKFB4, PGRMC2, PHLDA2, PHLDA3, PHOSPHO2-KLHL23, PI3, PID1, PKDCC, PLA2G4A, PLA2R1, PLAAT4, PLAT, PLCH2, PLD5, PLPPR2, PLTP, PLXNB3, PPL, PRG4, PRKAA2, PRKCA, PSD3, PTGDS, PTGES, PTGFR, PTGIS, PTGS1, PTGS2, PTPN3, PTPRN, PTPRU, PWWP3B, PYGB, QSOX1, RAB27B, RAPGEFL1, RBM47, RDH10, REEP2, RET, RGS4, RGS5, RHBDF2, RHOU, RIPOR3, RNF112, S100A6, SAMD11, SCARB1, SCG2, SDC4, SECTM1, SELENOM, SEMA3B, SEMA3C, SERINC2, SERPINB7, SERPINE1, SERPINE2, SERPINF1, SEZ6L2, SFRP2, SGK1, SH3BP1, SHISA2, SIRPA, SIX1, SIX5, SLC16A4, SLC16A6, SLC1A2, SLC22A23, SLC22A4, SLC37A1, SLC39A14, SLC43A2, SLC5A3, SLC6A15, SLC6A6, SLC6A9, SLC7A1, SLC7A14, SLC7A2, SLC7A8, SLCO4A1, SMOC1, SNCA, SNED1, SOBP, SOD2, SOX9, SPEG, SPOCD1, SPP1, SQOR, SRGN, SSC5D, SSH3, STARD10, STC1, STC2, STEAP3, STON1-GTF2A1L, STRA6, SV2A, SVEP1, SVIL, SYNC, SYT12, SYT7, TBC1D2, TBX3, TCIM, TENM4, TF, TFAP2C, TFPI2, TGFB2, TGFBI, THBD, THBS1, THBS2, THSD4, TINAGL1, TLR2, TMEM100, TMEM119, TMEM132A, TMEM132B, TMEM132D, TMEM158, TMEM45A, TNC, TNFAIP6, TNFRSF11B, TNFRSF6B, TNFSF11, TNNI1, TNNT3, TNXB, TPCN1, TREM1, TRPV4, TSKU, TSLP, TWIST1, TYMP, UBD, UCN2, VCAM1, VEGFA, VGF, VWA1, VWCE, WNT16, WNT4, WNT5A, WNT5B, ZC3H12A, ZIC1, ZIC2, ZIC4, ZNF385A

Column: mmc4.xlsx-DE_Lists-Unnamed_58
Genes (150): ABCC9, ABCG2, ADAMTS14, ADAP2, ANLN, ARHGAP11A, ARHGAP26, ARHGAP42, ASF1B, ASPM, ATAD2, AVPR1A, B4GALNT1, BIRC5, BIVM-ERCC5, BUB1B, C1QTNF5, CA4, CACNA1C, CCDC102B, CCNA2, CCNB1, CCNB2, CDC25C, CDCA7, CDCA8, CDK1, CENPE, CENPF, CENPU, CEP128, CIT, CKAP2L, CNTN6, CYP1A1, CYTH3, DAAM2, DCLK1, DLGAP5, DPY19L2, DTL, DTX4, EGFLAM, ENPEP, EPB41L1, ESPL1, EXO1, FAM13C, FKBP5, FOXM1, FRMD3, GJC1, GPC3, GTSE1, GUCY1A1, GUCY1A2, GUCY1B1, HEY2, HEYL, HIGD1B, HSD11B2, IL1RAP, IQGAP3, KCNA5, KCNJ8, KIAA0408, KIAA1549L, KIF11, KIF15, KIF20A, KIF20B, KIF2C, KIF4A, KIFC1, KLHL23, KNL1, KNTC1, LINGO1, LIX1, LRRC37A, LYPD1, MAP2, MCM10, MCM6, MELK, MFAP3L, MFRP, MKI67, MMP9, MYBL2, NCAPG, NEDD8-MDP1, NEK2, NEURL1B, NUSAP1, OLFML2A, OLFML2B, OLFML3, OR51E1, PARPBP, PDLIM3, PEAK1, PLCE1, PLK1, PLK4, PLPPR4, PLXDC1, POLQ, POSTN, PPAN-P2RY11, PRC1, PRMT8, PTCD1, PTH1R, RAB6B, RACGAP1, RAD51, RAD54L, RASL12, RFLNB, RGPD2, RNF152, RPS10-NUDT3, RRM2, S1PR5, SEMA5A, SEMA5B, SEPTIN4, SEPTIN5, SGO2, SHCBP1, SLC12A7, SLC16A12, SLC6A1, SMTNL2, ST20-MTHFS, STIL, SYNE2, SYTL2, TCF19, THY1, TMC4, TMOD2, TOP2A, TPX2, TTK, UACA, UBE2C, VCAN, ZNG1F

Column: mmc4.xlsx-DE_Lists-H1-EC1-PC_cocultures_PEG_35_vs_PEG_50
Genes (14): C4A, CEMIP, CYP1A1, CYP1B1, LBH, LRRC37A, NTN1, PLGLB1, PRG4, RFLNB, RPS10-NUDT3, SMAD1, THBD, TMEM191C

Column: mmc4.xlsx-DE_Lists-Unnamed_62
Genes (54): ADAMTS2, ANGPTL4, ANXA1, APOLD1, BACH1, CCL2, CCN1, CCN2, CDH11, CHST2, COL12A1, COL1A1, CXCL1, CXCL6, CXCL8, DCBLD2, DES, DSP, EDNRA, FAM156B, FSBP, GJA5, GPHRB, GPR75-ASB3, GREM1, HILPDA, IL6, LOX, LPL, MAGED4B, MYOCD, MYOF, NDUFC2-KCTD14, NEDD8-MDP1, NME1-NME2, NOTCH3, NTN4, PALLD, PAPPA, PHOSPHO2-KLHL23, PLGLB2, PLOD2, PPAN-P2RY11, RGPD6, SDC2, SERPINE1, STC2, THBS1, TNC, VCAN, VGLL3, ZNF395, ZNF469, ZNG1F

Column: mmc4.xlsx-DE_Lists-Unnamed_63
Genes (36): ACSL4, AKR1B1, AKR1C1, BDKRB2, BDNF, CA12, COXFA4L3, CYP1B1, DIO2, FAM20A, FAM20C, GDF15, HMOX1, HSPE1-MOB4, LTB, MMP3, MT1E, NTN1, PLA2G4A, PLGLB1, PPAN-P2RY11, PTGS2, RGPD2, SIRPA, SLC43A2, SMN2, SMOC1, SNED1, TEX101, TF, TFPI2, TMEM119, TNFAIP6, TRIM39-RPP21, VWF, WASHC2A

Column: mmc4.xlsx-DE_Lists-Unnamed_64
Genes (20): ACTG2, AGAP4, ARPIN-AP3S2, BIVM-ERCC5, DNAJC25-GNG10, EIF3CL, FAM156B, FSBP, GPHRB, KCNJ8, LRRC37A, MYH3, PLGLB2, PLXDC1, RGPD6, SERF1A, SLC6A12, SLITRK2, SMN1, TBC1D3

Column: mmc4.xlsx-DE_Lists-Unnamed_65
Genes (34): APLN, ARPIN-AP3S2, ATP5MF-PTCD1, CD24, DIO3, EBF3, FAM156B, FSTL4, GIMAP5, GPHRB, GPRASP2, HMOX1, HSPE1-MOB4, ITM2A, LRRC37A, LY6H, MYZAP, NOS2, NTN1, PHOSPHO2-KLHL23, PIK3R6, RFLNA, RGPD2, RGPD8, RNF103-CHMP3, ROBO4, SERF1B, SGK3, TBC1D3, TNFSF10, TRIM39-RPP21, TSPAN18, VWF, ZNG1E

Column: mmc4.xlsx-DE_Lists-Unnamed_66
Genes (71): ABCC9, ADAMTS14, ADAMTS5, ADGRE2, AGAP2, AGRN, APOE, ATP1A2, C11orf96, C8orf44-SGK3, CLMN, COL6A3, COL7A1, CPE, CSPG4, CYTH3, DES, DST, EDNRA, EGFR, FAM13A, FAT1, FNDC5, GPC1, GPC3, GUCY1A1, HES4, HIC1, HIGD1B, IGDCC4, IGF2, IGFBP5, ITGB3, ITPR1, KCNJ8, KCNMA1, KIF21B, LAMC3, LIF, LRP1, LTBP4, LZTS1, MAFB, MMP9, NBL1, NBPF10, NEB, NFATC4, NME1-NME2, PDE8B, PDGFRB, PLXDC1, PXYLP1, RAB6B, RGPD6, S1PR3, SEMA5A, SERF1A, SLC12A7, SLC6A1, SLC6A12, STRA6, SYNE2, TBX2, TGFB3, TNC, TRPC4, TTN, VCAN, VSTM4, WASHC2A

Column: mmc4.xlsx-DE_Lists-H1-EC1-PC_cocultures_PEG_60_vs_PEG_50
Genes (55): ABCA8, ACSL4, AKR1C1, AKR1C2, ANKHD1-EIF4EBP3, ASS1, BDKRB2, CCL2, CCL20, CD55, CDK14, CEMIP, CSF3, CXCL1, CXCL3, CXCL8, DIO2, EREG, FAM156B, FGF2, G0S2, GCH1, GLIPR1, GPHRB, HGF, IL1R1, IL6, KYNU, LPAR1, LRRN3, MFAP4, NDUFC2-KCTD14, OSGIN2, PCDHGA4, PDGFRA, PHOSPHO2-KLHL23, PID1, PTGS1, PTGS2, RAB27B, RANBP3L, RCAN1, RGS4, RNF103-CHMP3, SEMA3C, SLC1A2, SLC39A14, SLC6A15, SLC7A2, SMOC1, SOD2, SPDYE1, TNFAIP6, TNFRSF11B, ZNG1F

Column: mmc4.xlsx-DE_Lists-Unnamed_69
Genes (18): CYGB, CYP1A1, GPHRB, HES4, HEYL, JMJD7-PLA2G4B, KLF2, KLHL23, MAGED4, PEDS1-UBE2V1, PLXDC1, SHANK3, SOX18, SPDYE6, SPON2, STON1-GTF2A1L, VWF, ZFP36L2

Column: mmc4.xlsx-DE_Lists-Unnamed_70
Genes (25): AGAP4, AKR1B1, AKR1C1, ARPC4-TTLL3, ASS1, CCL20, CEMIP, CPXM1, DIO2, FSBP, GABRE, GOLGA8B, GPHRB, GPR75-ASB3, NPIPB3, PABPN1, PLA2G4B, POC1B-GALNT4, PTGES, PTGS2, RBM14-RBM4, RIMBP3B, SMN1, TBC1D3C, TICAM2

Column: mmc4.xlsx-DE_Lists-Unnamed_71
Genes (17): ADAMTS12, ADAMTS2, COL1A1, COL5A1, COL5A3, GIMAP1-GIMAP5, HEYL, JMJD7-PLA2G4B, NEDD8-MDP1, OLFM2, OLFML2A, PHOSPHO2-KLHL23, RIMBP3, RPS10-NUDT3, SMN2, TEX101, THY1

Column: mmc4.xlsx-DE_Lists-Unnamed_72
Genes (29): ACTC1, ADAMTS2, AGAP4, ATP5MF-PTCD1, BORCS8-MEF2B, C4A, CCN1, CCN2, CREB3L1, DNAJC25-GNG10, FLNC, INHBA, MAGED4, MYBPH, MYH3, NTN4, PEDS1-UBE2V1, RBM14-RBM4, RFLNA, RGPD6, RGPD8, RPS10-NUDT3, SERPINE1, SLC7A5, SMN1, TAGLN, TBC1D3H, THBS1, VGLL3

Column: mmc4.xlsx-DE_Lists-Unnamed_73
Genes (13): BIVM-ERCC5, FAM156B, GPRASP2, HIGD1B, KCNJ8, NBPF11, PTCD1, PTN, RGPD2, SERF1A, SMN2, TEX101, ZNG1F

Column: mmc4.xlsx-DE_Lists-Unnamed_74
Genes (45): ACTA2, ACTG2, ADAMTS2, ASS1, CCDC80, CCN1, CCN2, CEBPB, CLU, CNN1, COL11A1, FBLN2, FBN1, GREM1, HMGA1, IGFBP7, IL11, INHBA, LOXL1, MYL9, MYOCD, NEDD8-MDP1, NME1-NME2, NTN1, NTN4, PALLD, PAPPA, PPAN-P2RY11, PRG4, RGPD6, RGS4, SCUBE3, SERF1A, SERPINE1, SERPINE2, SFRP2, SMOC1, SPOCD1, STC2, TAGLN, TBC1D3C, TGFB2, THBS1, TNFRSF12A, TPM1

Column: mmc4.xlsx-DE_Lists-Unnamed_75
Genes (8): FAM156B, HLA-DQB1, LAMC3, MMP9, PCDHA4, RNF103-CHMP3, RPS10-NUDT3, TBC1D3

Column: mmc4.xlsx-DE_Lists-H1-EC1-PC_cocultures_PEG_35_vs_PEG_60
Genes (77): ACSL4, AHI1, AKR1B1, AKR1C1, AKR1C2, ALDH3A2, AREG, ASS1, B3GNT5, BDKRB2, BDNF, C2CD4A, C4A, CCL20, CD55, CDK14, CEMIP, COL21A1, CPXM1, CYP1B1, DIO2, EREG, ETV1, FAM20A, FAM20C, FAT2, FLRT2, G0S2, GABRE, GAS7, GCH1, GLRX, GPHRA, HGF, IL24, ITGB4, KYNU, LPAR1, LRRC37A, LRRN3, MAB21L2, MEDAG, MFAP4, NEFM, NKX3-1, NQO1, NR4A2, NTN1, PAQR5, PDGFRA, PLA2G4A, PLGLB1, PRG4, PTGES, PTGS1, PTGS2, RAB27B, RANBP3L, RASSF8, RGS4, RND3, RNF103-CHMP3, RPS10-NUDT3, SEMA3C, SLC16A6, SLC1A2, SLC43A2, SLC6A15, SLC7A11, SMOC1, SNED1, TF, TFAP2C, TMEM119, TNFAIP6, TNFRSF11B, TRPV4

Column: mmc4.xlsx-DE_Lists-Unnamed_78
Genes (76): ADAMTS12, ADAMTS2, ADCY3, ADGRA2, AMOTL2, ANGPTL4, C6orf132, CAMK2N1, CCDC3, CCN1, CCN2, CDH11, CHST2, COL12A1, COL1A1, COL5A3, CREB3L1, CRIM1, CYGB, DAAM2, DCBLD2, DSP, EHD2, EMILIN2, ENPEP, FILIP1L, FLNC, GATA6, GJA5, GLI2, GPHRB, GPR75-ASB3, GREM1, GTF2H2C, HES4, HEYL, HIC1, KIAA1755, LAYN, LOXL1, LPL, MAGED4, MEX3D, MYH3, MYOCD, MYOF, NEDD8-MDP1, NEXN, NOTCH3, NTM, NTN4, OLFM2, PAPPA, PCDHGB2, PDE8B, PEDS1-UBE2V1, PLGLB2, PLPPR4, PLXDC1, RGPD6, SDC2, SEMA3G, SERPINE1, SLC45A4, SPOCD1, SPON2, STC2, SYNPO, TAGLN, THBS1, TNS1, TPM1, TUBB2A, VCAN, VSTM4, ZNF469

Column: mmc4.xlsx-DE_Lists-Unnamed_79
Genes (109): A4GALT, ABCC3, ACSL4, AKR1B1, AKR1C1, AKR1C2, ALDH3A2, ANPEP, ASS1, ATOH8, BDKRB2, BDNF, BHMT2, C2CD4A, C2CD4B, CA12, CCL20, CDC25B, CDKN1C, CEBPB, CEMIP, CFB, COL14A1, COXFA4L3, CPXM1, CSF3, CSGALNACT1, CTSD, CYP1A1, CYP1B1, DIO2, ENPP2, EREG, FAM20A, FAM20C, FBLN1, FGF2, FLRT2, FTH1, G0S2, GABRE, GCH1, GDF15, GIMAP5, GLRX, GPNMB, GPR75-ASB3, HSPE1-MOB4, ICAM1, IER3, IGFN1, IL11, IL18R1, IL1B, IL24, ITGB4, KCNK3, KIAA0408, LPAR1, LY6E, MEDAG, MFAP4, MMP3, MRGPRF, MT1E, MT1F, MT2A, MYH15, MYO7A, NAMPT, NEFM, NKX3-1, NPIPB3, NR4A2, NRCAM, NTN1, PDGFRA, PLA2G4A, PLGLB1, PPL, PRG4, PTGES, PTGS2, RAB27B, RBM14-RBM4, RGPD2, RIMBP3B, RIPOR3, SECTM1, SEMA3C, SIRPA, SLC16A6, SLC1A2, SLC39A14, SLC43A2, SLC6A15, SMOC1, SNED1, SOD2, SQOR, TF, TFAP2C, TFPI2, TLR2, TMEM119, TNFAIP6, TRIM39-RPP21, WARS1, WASHC2A

Column: mmc4.xlsx-DE_Lists-Unnamed_80
Genes (81): ABCC9, ABCG2, ACAN, ACTA2, ACTG2, ADAMTS12, ADAMTS2, ADCYAP1R1, ANLN, AQP1, ASPM, BIRC5, C12orf75, C4A, CAMK2N1, CCDC3, CCDC80, CDH11, CDH6, CHST2, CMKLR1, CNN1, COL1A1, COL1A2, COL5A1, COL5A2, COL5A3, CSPG4, CYTH3, DAAM2, DENND2A, DNAJC25-GNG10, DSP, EDNRA, EIF3CL, ENPEP, EPB41L1, EPHA3, FAM156B, GIMAP1-GIMAP5, GJA5, GUCY1A1, HEYL, IGF2, KCNJ8, LAYN, LOX, LOXL3, LZTS1, MICAL2, MKI67, NEDD8-MDP1, NTM, OLFM2, OLFML2A, OLFML2B, PDE3A, PDE8B, PHOSPHO2-KLHL23, PLGLB2, PLXDC1, PRC1, PXYLP1, RASL12, RGPD6, RPS10-NUDT3, S1PR3, SDC2, SEMA5A, SERF1A, SLITRK2, SPON2, TAGLN, THY1, TOP2A, TPM1, TPX2, UACA, VCAN, VSTM4, ZNF559-ZNF177

Column: mmc4.xlsx-DE_Lists-Unnamed_81
Genes (73): ACTA2, ACTG2, ADAMTS2, AKR1C1, AMOTL2, APLN, ARPIN-AP3S2, ASS1, BDKRB2, C4B, CA12, CCDC80, CCN1, CCN2, CLU, CNN1, COL11A1, COL13A1, CRABP1, CXCL12, DHCR24, EDN1, FLRT2, FSTL3, GPHRB, GPIHBP1, GPRASP2, GREM1, HBE1, HMOX1, HSPE1-MOB4, IGFBP7, IL11, INHBA, ITGB4, LRRC37A, LY6H, MARCHF4, MFAP4, MYL9, NQO1, NT5E, NTN1, NTN4, P4HA3, PIK3R6, PPAN-P2RY11, PRG4, PTGS1, RAB27B, RET, RGPD8, RGS4, SCARA5, SERF1B, SERPINE1, SERPINE2, SFRP2, SMOC1, SNED1, SORBS2, STEAP3, TAGLN, TBC1D3C, TFPI2, TGFB2, THBS1, TNFAIP6, TNFRSF12A, TPM1, TRIM39-RPP21, VWF, ZNG1E

Column: mmc4.xlsx-DE_Lists-Unnamed_82
Genes (84): ABCA1, ABCC9, ADAMTS4, ADAMTS5, ADAMTSL3, AGAP2, AGAP4, AGRN, ANO1, APOE, ARHGAP26, ARHGEF17, ATP1A2, B4GALNT1, C4A, CAPN12, CCDC144A, COL6A3, CPE, DES, DHRS3, DTX4, EGFLAM, ENPEP, EPO, FNDC5, FXYD6, GIPR, GPC3, GUCY1A1, HSD11B2, IGF2, INHBB, INSR, ITGB3, ITPR1, KCNJ8, KCP, KIF21B, LAMC3, LILRB5, LZTS1, MAFB, MMP9, MYH3, NBPF10, NEB, OBSCN, OLFML3, PDE4C, PDE8B, PDGFRB, PDZD2, PIEZO2, PLCE1, PLXDC1, POC1B-GALNT4, PPFIA4, PSD4, PXYLP1, RASL12, RPS10-NUDT3, RYR1, S1PR3, SAT1, SEMA5A, SERF1A, SHC3, SLC12A7, SLC30A10, SLC6A12, SPARCL1, SRC, STRA6, SYNE2, TBC1D3H, TGFB3, THBS4, TMC4, TTN, VPS13C, VPS13D, VSTM4, ZAP70

Column: mmc4.xlsx-DE_Lists-H1-EC1-PC_cocultures_50_PEG_0mM_RGD_vs_Materials_DAY_1
Genes (36): ACKR3, ANGPT2, APLN, C8orf44-SGK3, CA2, CCN1, COMMD3-BMI1, EHD4, ESM1, FAM174B, FERMT3, GPR4, JMJD7-PLA2G4B, KCNJ2, LBH, LRRC4, LTB, PEDS1-UBE2V1, PIK3CG, PLXNA2, PRDM1, RASSF2, RFLNB, ROBO4, RPS10-NUDT3, SH3BP5, SOX18, SP6, SQLE, TBC1D3, THBS1, THY1, TM4SF18, TMC8, TP53I11, VWF

Column: mmc4.xlsx-DE_Lists-Unnamed_85
Genes (45): ABCA8, AKR1C1, AKR1C2, AKR1C3, ANKHD1-EIF4EBP3, ASS1, BDKRB2, BMI1, C3, C4B, COL7A1, COXFA4L3, CXCL1, CXCL6, DIO2, GPNMB, HILPDA, KYNU, NDUFC2-KCTD14, NEDD8-MDP1, PCDHGA4, PDGFRA, PFKFB4, PID1, PLIN2, PPL, RGPD6, RIMBP3B, RTN4RL1, SCG2, SEMA3C, SH3BP1, SLC22A23, SLC6A15, SLC7A2, SMN2, SMOC1, TBC1D3F, TF, TNFAIP6, TNFRSF1B, TNXB, UCN2, ZNF395, ZNG1F

Column: mmc4.xlsx-DE_Lists-Unnamed_86
Genes (61): ABCC9, ACKR3, ADAMTS14, ADAP2, AHNAK, ANO9, ARHGAP18, ARHGDIB, ATF3, ATOH8, ATP5MF-PTCD1, BIRC3, C4A, CA2, CBLN1, CCDC3, COMMD3-BMI1, CYGB, DAAM2, DHRS2, EIF3CL, ENPEP, EPB41L1, FAM156B, FAT1, FILIP1L, FJX1, GTF2H2, GUCY1A1, GUCY1B1, HEY2, HEYL, KBTBD11, KCNJ8, LAYN, LBH, LRRC37A, LRRC4, MYO18A, NR1D1, NRARP, NUAK2, OLFM2, OR51E1, PDE1B, PIK3CG, PLPPR4, PLXDC1, RFLNB, RGPD8, RPS10-NUDT3, SPON2, TEF, THY1, TIMP4, TNFRSF9, TPPP, TRAF1, TRPC4, UACA, VCAN

Column: mmc4.xlsx-DE_Lists-Unnamed_87
Genes (329): A4GALT, ABCA6, ABCA8, ABCC1, ACSL1, ACSL4, ACTC1, ADGRE2, AHI1, AKAP12, AKR1B1, AKR1C1, AKR1C2, AKR1C3, AMPD3, ANKH, AREG, ARHGAP6, ARMCX2, ARRDC3, ASS1, ATP2B1, ATP8B4, B4GALT1, BCL2L11, BDKRB2, BDNF, BHMT2, BICC1, BMP6, BORCS8-MEF2B, C11orf96, C14orf132, C1GALT1, C1R, C1S, C2CD4A, C2CD4B, C3, C4B, CA12, CCL2, CCL20, CCN4, CCR7, CD44, CD55, CD68, CDC25B, CDCP1, CDK14, CDK18, CDKN1C, CEBPB, CEMIP, CFB, CFH, CHST11, CLMP, COL16A1, COL21A1, COL3A1, COL7A1, COL8A1, COXFA4L3, CPE, CPNE5, CPXM1, CRABP2, CSF3, CSGALNACT1, CX3CL1, CXCL1, CXCL2, CXCL5, CXCL6, CXCL8, CYP1B1, CYSLTR2, DCN, DDIT4, DDIT4L, DDR1, DES, DIO2, DIPK2A, DNAJB9, DNER, DPP4, DTX2, DUSP1, EDNRB, EGR2, EGR3, ELL2, EPB41L3, EREG, ERRFI1, ETV1, FAM110B, FAM20C, FAT2, FBLN1, FBXO2, FBXO32, FGF2, FLRT2, FNDC3A, FOXC1, FOXP4, FTH1, G0S2, GABRE, GAS7, GBE1, GCH1, GDF15, GFPT2, GGT1, GK, GLCE, GLIPR1, GLIS3, GLRX, GPD2, GPHRB, GPM6B, GPNMB, GPR183, GPRC5A, H6PD, HCN2, HGF, HILPDA, HPS3, HS3ST3B1, HSPA12A, ICAM1, IER3, IGFBP1, IGFBP3, IGFBP5, IL11, IL18R1, IL1B, IL1R1, IL24, IL6, INHBA, IRF2BPL, IRS2, ITGB4, KYNU, LAMA5, LCNL1, LIF, LPAR1, LPL, LRIG1, LRP5, LRRN3, LSAMP, LTBP2, MAB21L2, MAFK, MAN1A1, MAPK10, MCTP1, MEDAG, MEGF10, METRNL, MFAP4, MLPH, MMP3, MN1, MRC2, MRGPRF, MT1E, MT1F, MT1X, MT2A, NAMPT, NBL1, NDP, NDRG1, NECAB3, NEDD8-MDP1, NEFM, NKX3-1, NME1-NME2, NPR3, NPTX1, NR2F1, NR4A2, NRCAM, NRG1, NT5E, NTN1, OLAH, OSGIN2, PALMD, PAQR5, PC, PCBP3, PCDHGA3, PCNX1, PDGFRA, PDK4, PDZRN3, PERP, PFKFB4, PGAP1, PGRMC2, PID1, PLA2G4A, PLA2R1, PLAGL1, PLAT, PLOD2, PLTP, POC1B-GALNT4, PPL, PRG4, PSD3, PTCD1, PTGDS, PTGER4, PTGES, PTGIS, PTGS1, PTGS2, PTPN3, PTPRU, PWWP3B, RAB27B, RAB31, RANBP3L, RAPGEFL1, RARB, RASSF8, RCAN1, RGS4, RHOU, RND3, ROR2, SCARB1, SCG2, SDC4, SEMA3C, SERF1A, SERPIND1, SERPINE2, SH3BP1, SHISA2, SIPA1L1, SIRPA, SIX2, SLC16A2, SLC16A4, SLC16A6, SLC16A7, SLC19A3, SLC1A1, SLC1A2, SLC22A23, SLC25A37, SLC37A1, SLC39A14, SLC39A8, SLC43A2, SLC5A3, SLC6A15, SLC6A6, SLC6A9, SLC7A1, SLC7A2, SLC7A8, SLC9A9, SMOC1, SMOX, SNCA, SNED1, SNTA1, SOBP, SOD2, SPOCK2, SPSB1, SQOR, SRGN, SSC5D, STC1, SUSD5, SVEP1, SYT7, TBX18, TCIM, TCN2, TCP11L2, TF, TFAP2C, TFPI2, TGFB2, THBD, THBS2, TLR2, TMEM119, TMEM132A, TMEM158, TMEM164, TMEM190, TNC, TNFAIP6, TNFRSF11B, TNFRSF1B, TNFSF11, TNXB, TPCN1, TREM1, TRPV4, TSKU, TSLP, TWIST1, UCN2, VEGFA, WNT16, ZIC1, ZIC2, ZIC4, ZNF385A
